Source: Rummagene, which extracts columns of genes from supplementary tables. Genes are given as human symbols even where the study used another organism, and not in the table's order.

Genes (5): IL25 S100A9 S100A7 S100A8 IL33
Column: 12931_2023_2604_MOESM1_ESM.docx-0-Gene
Caption: bronchial biopsies of healthy controls (n = 7) and severe asthmatics pre-BT (n = **1**)  Additional file 1: Supplementary method

Genes (5): S100A9 CD36 S100A8 TLR4 S100A7
Column: 12931_2023_2604_MOESM1_ESM.docx-1-Target
Caption: bronchial biopsies of healthy controls (n = 7) and severe asthmatics pre-BT (n = **1**)  Additional file 1: Supplementary method

Genes (209): HAGH S100A12 LIPA CCL22 RGS3 PLK2 NCKAP5L PRICKLE1 LRIG3 MX2 CALML3 CMTM8 APOE KLK9 ANKRD35 SLC38A7 LIMK1 S100A7A SLX4IP SH3GLB2 ARSI DHCR24 SAMD12 ALDH4A1 AKR1B15 FHDC1 KLF2 MDM2 TRIM6 CDC42EP4 MSRB1 ZSCAN31 GBP4 TNFAIP2 RHBDD2 PLAAT4 DEFB1 SLC2A12 RHOQ AGMO CASP1 PCCB TMEM144 CYP24A1 PADI3 PEX1 S100A7 SIRPB2 SLC29A3 PRR5-ARHGAP8 GCHFR REEP6 TST AQP3 SPRR2F DSPP ANKRD65 PCDH1 CYB561D1 XAF1 GBP1 CDKN2B CCDC24 RWDD2B TRIM22 S100A8 LYNX1 TDRD7 BTN2A2 BRD10 CFB AKR1B10 PLA2G7 ACACB C1S TMPRSS2 AMTN SLC6A9 PGLYRP3 ANKRD29 IDH1 NINJ1 AKR1C3 C5orf46 MAPRE3 LYL1 SPRR2A IFIT3 MMP13 SMIM10L2A GBP2 SLC25A29 DHX58 NCF1 HS3ST3B1 CASP10 CASTOR2 SPRR2B VPS18 FOXA1 C2CD4B GAMT SLC33A2 MAST3 OVGP1 FZD5 CISD1 ME1 GPD1L SRSF5 ZNF774 G6PD HS3ST3A1 FAXDC2 FMO4 PI3 S100A9 ZNF211 CLDN4 AKR1B1 NCF2 PSMB9 LPAR6 PGD HDHD3 SELENBP1 ADGRL1 ANTXR1 BTN3A2 CEACAM7 STAT1 NQO1 LDLRAP1 TMEM138 ADRA1B TCEAL5 ZNF391 TLR3 CLCN7 CD14 SETD7 NPL IFNGR1 CHCHD10 UPK2 NRARP DGAT2 OAS1 UBE2L6 SPRR2D SAMD9L EPN3 ROGDI IL1B CDKN2A GLIPR2 TP73 KYNU IFIH1 RRAGC HSD17B10 CASTOR1 POU6F2 MANSC1 ALDH3A2 CYB5A CD36 IRAK4 CES4A MFSD1 ZNF85 NR4A2 SERPINB3 ALDH3A1 CARD16 IL36G TNFSF10 MR1 RHOV DHCR7 ACSS2 PGLYRP4 ALOX15B UCP2 TRIM16 TRANK1 EPHX1 NLRP2 SPRR2E OSBPL7 DPP4 AKR1C1 GBP6 SIX4 TBCC SERPINB4 GPX2 CYB561A3 FAT2 SOD2 NME3 CROT TMEM129 VPS9D1 SAMD9 RPL26L1 MAB21L3 EPHX2 TCN2
Column: 12931_2023_2604_MOESM2_ESM.xlsx-Down_in_Post-treatment-Gene_Symbol
Caption: of epithelial cells obtained from the same donors before and after BT. We identified 4**2**  Additional file 2: Table S3. Down and up regulated genes in BECs post-BT

Genes (184): RDH5 CEP170 PLOD2 RAD51B SLC6A8 NAP1L1 LUC7L SLC2A3 NEK6 ZCCHC8 NAB2 MLXIP FGFR1 WSB1 LRRC58 MDM4 FAM13B EBLN2 ARFGEF3 TRPC6 EGLN3 TPBG FAT4 ZNF22 C1QL1 TNFRSF10D NOS1 ADAMTS1 PGK1 NPIPB11 STC2 MAP2K1 FMN1 SFPQ CEP72 SPATA25 IL1R2 SERPINF2 RALY PPARD CENATAC CCDC68 DMXL2 KNDC1 RPL7A NPIPB5 PFKFB3 PGF TRPC1 TNFRSF19 GRIK2 SH3TC1 EMP3 ZNF713 PDLIM2 U2AF2 HADHA KIF17 CFAP73 POFUT4 GPR146 FRMD3 CLMN PAG1 ZSCAN5A IGFBP6 FSD1L NRN1 AK4 PHF20L1 ERO1A RNASE7 AGAP4 MKNK2 MCUB SYT8 KHDRBS3 SLCO4A1 DGCR8 NAGS ZBTB35 UBE2J2 THSD4 KCNN4 VEGFC NLRP1 WBP4 AXL LRRC4 UPP1 LIFR IRX4 GABRQ MYO1E SHANK2 MPRIP RASSF7 TRIB3 HS3ST2 LRAT CDCA3 BCLAF1 KIF2C TIAL1 RASSF8 GNRH1 CLN8 HLA-DPB1 ZNF200 BLCAP KCNMA1 IGFBP3 DEFB103A HYI PDK1 DNMBP TGFBR3 DMTF1 DNAJC7 DENND5B GOLGA8B KRT81 DNAAF9 DCUN1D2 HNRNPA1L2 TBC1D32 ERRFI1 STC1 NPIPA1 ANGPTL4 ITPR1 MYL6 OSBP2 ATP2B1 ZNF627 AKAP8 BLNK GPSM1 COL4A2 DUSP9 SGMS2 BRIP1 TCAF2 HIF3A ZNF395 CARHSP1 VSIG1 OR8K5 CTNNAL1 CD99 CSRP2 HERC3 SNX5 PMM2 CA9 ITSN1 MUC1 AGAP1 SH2D6 RPS6KA2 AKT1S1 WFDC3 SLC39A10 ARL6IP6 SETBP1 TEAD4 MCCD1 ASIC2 MAD1L1 SLC7A1 ZNF251 ERBB2 PTK2 SLAMF9 PLGLB1 RPS6KA1 CDCA5 C17orf58 VIM KDM7A ETS1 ZPLD1 CFAP20DC RBMS1
Column: 12931_2023_2604_MOESM2_ESM.xlsx-UP_in_post-treatment-Gene_Symbol
Caption: of epithelial cells obtained from the same donors before and after BT. We identified 4**2**  Additional file 2: Table S3. Down and up regulated genes in BECs post-BT

Paper: PMC10668474
